Paper: PMC11696107
Source: Rummagene, which extracts columns of genes from supplementary tables. Genes are given as human symbols even where the study used another organism, and not in the table's order.

Column: 41598_2024_Article_84376.nxml-Table_7-Subtypes
Genes (5): C2, C3, C6, KRT1, PLEKHM1
